Paper: PMC13726003
Gene lists read by software from the paper's tables and supplementary files (Rummagene). Names were converted to human gene symbols, whatever the organism studied; row order is not kept.

Column: 12889_2026_28922_MOESM1_ESM.docx-1-Code
Genes (8): C12orf57 C2 C3 C4A C5 C6 C7 C9
